Gene lists read by software from the paper's tables and supplementary files (Rummagene). Names were converted to human gene symbols, whatever the organism studied; row order is not kept.

Genes (238): A4GNT, ACBD7, ACO2, ADRA1B, AKAP1, ALLC, AMZ1, ANK3, ANKRD23, APBA3, APC, ARF6, ARFGEF1, ARMC8, ASTN1, ASXL2, ATL3, ATM, AVPR1A, BAIAP3, BCL2, BCOR, BFSP1, BIRC3, BMP5, BRD3, BSN, C9orf152, CAAP1, CACNB3, CADM2, CCDC183, CDHR4, CDX4, CEACAM1, CEACAM19, CEP152, CFAP251, CHAC2, CHD2, CIRBP, CLDN14, CNGB1, COTL1, CPNE2, CSE1L, CSMD3, CSNK2B, CTSO, CUL5, DCAF8L1, DCST1, DDX3X, DEGS1, DIPK1C, DNMT3B, DNPEP, DPY19L3, DSEL, DSG4, EFNB2, EMC7, ERAL1, EYS, FAM111B, FAN1, FBXW7, FCRLB, FZD7, GABRG1, GBX2, GLB1L, GLDN, GP5, GPR158, GPRC6A, GSTA4, H3C4, H4C4, HCN1, HEPH, HERC6, HES4, HNRNPUL2, HRH4, HS3ST6, HTR4, IGLL5, IL1RAPL2, IRF4, ITGA6, ITGAE, ITPKB, JAK2, JAKMIP1, JMJD1C, KCNJ2, KCTD8, KIAA1217, KIAA1549L, KLHL6, KMT2C, KRTAP13-2, LMF2, LNPEP, LRP1B, LRRIQ1, LRTM3, LTF, MAGEC3, MAGEE1, MAML3, MAP3K3, MARK4, MAU2, MBOAT1, MCCC1, MCCD1, MET, METTL15, MICAL2, MIEF1, MORC1, MYD88, MYH11, MYH4, MYO1H, MYO9B, N4BP3, NAP1L3, NAV2, NCAPG2, NCOA2, NEK11, NFKBIE, NID1, NMUR2, NOTCH1, NPTXR, NSRP1, OAS3, OBSL1, OR4A5, OR4D5, OR8K3, ORC5, OTOP3, PCDH8, PDE12, PEX3, PFKFB4, PGGHG, PIK3C2B, PKD1L1, PLCE1, PLCG1, PLEKHH1, PLXNA4, POSTN, POT1, PPP1R13B, PPP1R9A, PRAMEF12, PRUNE2, PTPRK, PTPRM, PUF60, PUS10, RAD50, RANBP10, RARB, RBM24, RBMX, RMDN3, RNPC3, RWDD2A, S1PR4, SAMHD1, SCEL, SELPLG, SERPINB2, SETD1B, SF3B1, SH3RF1, SHOC2, SIM1, SLC25A5, SLC34A1, SLC35G1, SLC38A3, SLC8A1, SLC8A2, SLCO1C1, SMARCD3, SOX14, SPEN, SPO11, SPOCK3, SREBF2, STRADA, STRIP2, SYTL2, TCL1A, TDO2, TEAD4, TEC, TEX13B, THAP5, TIAM1, TLR4, TMPRSS6, TNFAIP3, TNFRSF10C, TNRC18, TNRC6B, TOMM34, TP53, TRAM1L1, TSPAN33, TSPEAR, UMODL1, UNKL, USH2A, USP47, VCAN, VRK3, WAPL, WFS1, WHRN, WSCD1, WSCD2, XPO6, ZBBX, ZBTB7C, ZMYM3, ZNF132, ZNF423, ZNF793
Column: leu201610x6.xls-2015_RoseZerilli_WES_in_IGHVmut-GENE; leu201610x6.xls-2015_RoseZerilli_WES_in_IGHVmut-Gene
Caption: Click here for additional data file

Genes (37): ANK3, ASTN1, BIRC3, BMP5, CHAC2, CSMD3, CSNK2B, DDX3X, DPY19L3, DSG4, FAM111B, FCRLB, GSTA4, H4C4, HEPH, HNRNPUL2, IL1RAPL2, IRF4, LNPEP, LRP1B, MBOAT1, NOTCH1, POSTN, RARB, RBM24, RBMX, RMDN3, SAMHD1, SHOC2, SLC25A5, SLC8A2, SPOCK3, SREBF2, STRADA, SYTL2, TEC, ZBBX
Column: leu201610x9.xls-2015_RoseZerilli_WES_in_IGHVmut-GENE; leu201610x9.xls-2015_RoseZerilli_WES_in_IGHVmut-Gene
Caption: Click here for additional data file

Genes (5): BIRC3, IRF4, NOTCH1, SF3B1, TP53
Column: leu201610x7.xls-2015_RoseZerilli_WES_in_IGHVmut-GENE; leu201610x7.xls-2015_RoseZerilli_WES_in_IGHVmut-Gene
Caption: Click here for additional data file

Genes (22): ATM, BCOR, BIRC3, CHD2, DDX3X, EGR2, FBXW7, ITPKB, KRAS, MED12, MUC4, MYD88, NOTCH1, NRAS, POT1, RIPK1, SAMHD1, SETD2, SF3B1, TP53, XPO1, ZMYM3
Column: leu201610x2.xls-2015_RoseZerilli_WES_in_IGHVmut-Gene_Symbol
Caption: Click here for additional data file

Genes (731): A2ML1, A4GNT, ABCB5, ABCB9, ABCC2, ABCC5, ABI1, ABTB1, ACAN, ACAP2, ACBD7, ACIN1, ACO2, ADAM33, ADAMTS16, ADAMTS9, ADCY4, ADGRG1, ADIPOR2, ADO, ADPRS, ADRA1B, AHDC1, AKAP1, AKAP12, AKAP7, AKAP9, AKR1B1, ALG9, ALK, ALKBH3, ALLC, AMZ1, ANK3, ANKRD23, ANKRD27, ANKRD37, APBA3, APC, ARF6, ARFGEF1, ARHGAP10, ARHGAP27, ARID3C, ARMC8, ARNT, ASAH1, ASCL3, ASIC4, ASPM, ASTN1, ASXL2, ATL1, ATL3, ATM, ATP2B2, ATP8A2, ATRX, AUP1, AVPR1A, B3GLCT, BAIAP3, BCL2, BCO1, BDP1, BEND5, BEST4, BFSP1, BFSP2, BICD1, BLTP1, BLTP2, BMP5, BPIFB2, BRAT1, BRCA2, BRD3, BRD4, BRWD1, BSN, C1orf159, C7, C9orf152, CAAP1, CACNA1D, CACNB1, CACNB3, CADM2, CALCR, CAPRIN1, CARM1, CASP9, CBS, CCDC116, CCDC183, CCDC27, CCDC93, CD207, CD300LD, CDAN1, CDC27, CDHR2, CDHR4, CDX4, CEACAM1, CEACAM19, CEP152, CEP72, CFAP251, CFAP65, CHAC2, CHD2, CHD7, CHRNE, CIBAR2, CILP2, CIMAP1B, CIRBP, CISD1, CIT, CLDN14, CLHC1, CNGB1, CNP, COL1A1, COL20A1, COL22A1, COL2A1, COL4A5, COL4A6, COL5A1, COL8A2, COL9A1, COMMD4, COTL1, CPNE2, CPNE5, CPXM1, CREBBP, CRTC1, CSE1L, CSMD1, CSMD3, CSNK1A1, CSNK2B, CSPG4, CSRNP3, CSRP2, CTSF, CTSO, CUL5, CXorf58, CYFIP2, CYP11B2, CYP2C8, CYP2D6, CYP4Z1, CYREN, CZIB, DBN1, DCAF8L1, DCST1, DDAH1, DDOST, DDR1, DDX3X, DEGS1, DENND3, DHX33, DIPK1C, DMD, DMXL2, DNAH5, DNAH7, DNAH8, DNAH9, DNAJC16, DND1, DNMBP, DNMT3B, DNPEP, DOC2B, DOP1B, DPEP1, DPY19L1, DPY19L3, DSEL, DSG4, DZANK1, EAF2, ECHDC2, EFCAB6, EFHC1, EFNB2, EGFR, EHBP1, EMC7, EMILIN2, ENO1, ENTPD5, ENTR1, EPB41L1, EPHB3, EPOR, EPS8L1, ERAL1, ERBB2, EVC, EVI5L, EVX2, EXOSC10, EYS, FAIM2, FAM111B, FAM149A, FAM149B1, FAM8A1, FAN1, FBLIM1, FBN3, FCRLB, FKBP15, FMNL1, FMNL3, FN3KRP, FRMD1, FSTL5, FTCD, FUT3, FYB1, FZD7, GABBR1, GABRA2, GABRA3, GABRG1, GALNT5, GALNT7, GARIN5A, GAS6, GATAD2B, GBP1, GBX2, GCC1, GGA1, GIPC1, GLB1L, GLDN, GMPPA, GP5, GPD1, GPR101, GPR158, GPRC6A, GPS2, GRAMD1A, GSTA4, GSTA5, GSX1, GUCY1A2, GUCY2F, H3C4, H4C4, HAUS6, HAUS7, HCN1, HDAC1, HDAC4, HDX, HEPH, HERC6, HES4, HES7, HIVEP3, HNRNPA1, HNRNPUL2, HOXD1, HOXD13, HR, HRH4, HS3ST6, HSD3B7, HSPA12A, HTR4, HYCC1, HYKK, ICAM4, IFRD1, IFT22, IGLL5, IL1RAPL2, IMPDH1, INTS6L, IPO7, IQCF2, IRF2, IRF2BP2, IRF4, ITGA6, ITGAE, JAK2, JAKMIP1, JMJD1C, KALRN, KATNA1, KCNH5, KCNJ2, KCNQ5, KCTD8, KDSR, KIAA1217, KIAA1549L, KIAA1614, KIF16B, KIF9, KLHDC1, KLHL36, KLHL6, KLK6, KMT2A, KMT2C, KMT2E, KNTC1, KPNB1, KRT18, KRT32, KRT74, KRTAP13-2, KRTAP5-7, KRTAP9-3, KSR1, LAMA5, LAMP2, LAYN, LCE1D, LGALS16, LHFPL2, LLGL2, LMF2, LNPEP, LPIN2, LRP1B, LRRIQ1, LRTM3, LTBP2, LTF, LYPLA2, MAEA, MAGEC1, MAGEC3, MAGEE1, MAMDC4, MAML3, MANBA, MAP2K4, MAP3K3, MAPK9, MARK4, MAST1, MAU2, MBOAT1, MC2R, MCCC1, MCCD1, MCF2, MCL1, MED14, MEF2C, MEPCE, MET, METTL15, MGLL, MICAL1, MICAL2, MICOS13, MID1, MIEF1, MIS18BP1, MMRN1, MORC1, MPHOSPH10, MPO, MROH7, MRPL35, MRPS26, MSN, MTMR8, MTX1, MUC4, MUC6, MYBPC2, MYD88, MYH11, MYH15, MYH4, MYO1H, MYO9B, N4BP3, NADSYN1, NAGK, NALCN, NAP1L3, NAV2, NBEAL1, NCAPG2, NCOA2, NCSTN, NDRG2, NDRG3, NEK11, NELFA, NEXN, NFAT5, NFKBIE, NHSL1, NID1, NID2, NKAIN2, NMUR2, NOMO1, NOP9, NOTCH1, NOXA1, NPTXR, NR1D1, NR1D2, NR1H4, NRAP, NRK, NRTN, NSRP1, NTRK1, NYAP1, OAS3, OBSCN, OBSL1, ODF2L, OLFM2, OR1D5, OR1M1, OR4A5, OR4D5, OR8K3, ORC5, OSM, OTOP3, OXER1, PABPC3, PABPC4, PACC1, PAPLN, PBX2, PCDH8, PCDHA11, PDE12, PEX3, PFKFB4, PFKL, PGGHG, PHB1, PHEX, PHF8, PHLDB3, PIGP, PIK3C2B, PIM2, PKD1, PKD1L1, PLCE1, PLCG1, PLCL2, PLEC, PLEKHH1, PLSCR3, PLXNA4, PLXND1, PM20D1, POLQ, POSTN, PPP1R13B, PPP1R26, PPP1R9A, PPRC1, PRAMEF12, PRDM2, PRG4, PRKAR1A, PRODH, PRP4K, PRUNE2, PSAP, PSMA6, PTGER3, PTPRK, PTPRM, PTPRS, PTPRT, PTPRZ1, PUF60, PUS10, PYCARD, QRFPR, QSOX2, RAB3GAP2, RAD50, RALGAPA1, RALGAPB, RANBP10, RANBP3L, RARB, RBFA, RBM12B, RBM24, RBM28, RBM4B, RBMX, RDM1, RGL4, RGS9, RHBDF1, RHBDF2, RMDN3, RND1, RNPC3, ROBO4, ROR2, RPF1, RPGRIP1L, RPL13, RPL28, RTF2, RWDD2A, S1PR4, SAMD11, SAXO4, SCAI, SCAMP2, SCARB2, SCEL, SELPLG, SERF2, SERPINB2, SETD1B, SETD2, SF3B1, SGCE, SH3BP4, SH3D19, SH3GL3, SH3RF1, SHOC2, SIGLEC1, SIK3, SIM1, SIVA1, SKIL, SLAIN1, SLC18A1, SLC25A14, SLC25A5, SLC26A4, SLC31A1, SLC34A1, SLC35G1, SLC36A3, SLC38A10, SLC38A11, SLC38A3, SLC39A8, SLC45A4, SLC6A13, SLC7A5, SLC8A1, SLC8A2, SLC9B1, SLCO1C1, SLCO6A1, SLFN5, SMAD3, SMARCD3, SMC4, SMTN, SNAP91, SNRNP48, SOX14, SP140, SPAG1, SPATA31E1, SPATA31F1, SPATC1, SPEF2, SPEN, SPINT2, SPIRE1, SPO11, SPOCK3, SRCAP, SREBF1, SREBF2, SRRM2, STAB2, STPG2, STRADA, STRIP1, STRIP2, SULT1A1, SULT2A1, SVIL, SWAP70, SWT1, SYCP2, SYNE3, SYNJ2, SYTL2, TADA3, TAF1, TAF15, TAF7L, TANGO6, TBC1D21, TBC1D25, TBC1D8B, TBC1D9, TBK1, TBL1X, TBL1Y, TCF25, TCIRG1, TCL1A, TDO2, TEAD4, TEC, TEP1, TEX10, TEX13B, THAP5, THOC2, THOP1, THUMPD2, TIAM1, TLCD2, TLN2, TLR4, TMEM59L, TMPRSS6, TNFAIP3, TNFRSF10C, TNRC18, TNRC6B, TOM1, TOMM34, TOMM40, TOP3A, TP53, TRAM1L1, TRAP1, TRIP11, TRMT11, TRPV2, TSKS, TSPAN2, TSPAN33, TSPEAR, TTC34, TTYH3, TUBD1, TUBG1, TUBGCP5, UACA, UBASH3B, UBE2O, UBE4A, UBTFL1, UGT2B4, ULK1, UMODL1, UNC79, UNK, UNKL, UPF1, UPF3A, USH2A, USP47, USP54, USP6NL, USP9X, UTY, UXT, VASN, VCAN, VGLL4, VILL, VPS41, VRK3, VRTN, WAPL, WDR33, WFS1, WHRN, WSCD1, WSCD2, WWC1, XPO6, YBX1, YIPF3, ZBBX, ZBTB7C, ZBTB8A, ZC3H3, ZC3HAV1, ZDHHC23, ZFYVE26, ZMIZ2, ZMYM3, ZNF132, ZNF358, ZNF423, ZNF433, ZNF460, ZNF479, ZNF492, ZNF568, ZNF680, ZNF717, ZNF721, ZNF736, ZNF737, ZNF793, ZNF823, ZNF845, ZNF93, ZRSR2
Column: leu201610x5.xls-2015_RoseZerilli_WES_in_IGHVmut-Gene
Caption: Click here for additional data file

Paper: PMC4861248
